Paper: PMC13383690
Source: Rummagene, which extracts columns of genes from supplementary tables. Genes are given as human symbols even where the study used another organism, and not in the table's order.

Column: ADVS-9999-e76681-s001.docx-0-RNA; ADVS-13-e76681-s001.docx-0-RNA
Genes (8): SDHB, UQCRC2, COX5B, JUN, MAPK8, FOS, MAPK14, ATP5F1A
